Paper: PMC10969159
Source: Rummagene, which extracts columns of genes from supplementary tables. Genes are given as human symbols even where the study used another organism, and not in the table's order.

Column: cells-13-00523.nxml-Table_1-Antibody
Genes (13): TOMM20, SOD2, ACSL4, MFN1, MFN2, HSPA9, OPA1, TFAM, NRF1, ATAD3A, SYCP3, HSPA5, CAT
